Source: Rummagene, which extracts columns of genes from supplementary tables. Genes are given as human symbols even where the study used another organism, and not in the table's order.

Genes (9): ATXN2 ATXN3 CNBP DMPK FMR1 HTT NOP56 NOTCH2NLC TCF4
Column: v1.xml-Table_1-Gene

Paper: PMC13158928
